Paper: PMC9280134
Source: Rummagene, which extracts columns of genes from supplementary tables. Genes are given as human symbols even where the study used another organism, and not in the table's order.

Column: Table1.DOCX-0-Gene
Caption: Click here for additional data file
Genes (7): GREM1, COL6A1, MGP, COL6A2, COL1A2, BGN, COCH
